Paper: PMC9794115
Source: Rummagene, which extracts columns of genes from supplementary tables. Genes are given as human symbols even where the study used another organism, and not in the table's order.

Column: 10462_2022_Article_10341.nxml--Total_walks_criteria
Caption: possible paths for jump and without jump under uniform and non-uniform step length (Tables **2**)  Criteria based walks for (non)nodal complete (non)periodic search with fitness functionF1F2F3F4F5F6F7F8F9F10F11F12F13F14F15F16
Genes (10): F8 F2 F7 F5 F11 F9 ATP5PF F10 F3 F12
